Paper: PMC7893558
Source: Rummagene, which extracts columns of genes from supplementary tables. Genes are given as human symbols even where the study used another organism, and not in the table's order.

Column: ijmsv18p1519.nxml--Gene
Caption: mitotic nuclear division (17 genes), (iii) chromosome segregation (16 genes), (iv) sister chromatid segregation (1**3**)  Summary of all upregulated genes in dermal fibroblasts of 3rd passageENSG00000011426ENSG00000066279ENSG00000169679ENSG00000145386ENSG00000134057ENSG00000117399ENSG00000138778ENSG00000126787ENSG00000144554ENSG00000138160ENSG00000118193ENSG00000121621ENSG00000148773ENSG00000185697ENSG00000109805ENSG00000137804ENSG00000166851ENSG00000198901ENSG00000076382ENSG00000131747ENSG00000088325ENSG00000089685
Genes (10): PRC1 PLK1 ANLN MKI67 CCNA2 BUB1 SPAG5 DLGAP5 TPX2 CDC20

Column: ijmsv18p1519.nxml--Gene_ID_protein
Genes (21): CCNB1 PLK1 CDC20 CENPE FANCD2 TOP2A ASPM MYBL1 KIF14 NUSAP1 NCAPG DLGAP5 KIF18A BUB1 SPAG5 CCNA2 MKI67 ANLN TPX2 PRC1 KIF11

Column: ijmsv18p1519.nxml--Ensemble
Genes (22): NCAPG KIF11 KIF18A PLK1 KIF14 CCNA2 TOP2A DLGAP5 BUB1 NUSAP1 ANLN CDC20 CCNB1 TPX2 MKI67 CENPE ASPM FANCD2 BIRC5 SPAG5 MYBL1 PRC1
